Paper: PMC4307595
Gene lists read by software from the paper's tables and supplementary files (Rummagene). Names were converted to human gene symbols, whatever the organism studied; row order is not kept.

Column: nihms654468.pdf-0-ITGB1
Genes (24): AHNAK2, BSG, CD109, CD47, CEACAM5, DSG2, F3, FAM234A, H2BC3, HEATR5A, ICAM1, ITGA2, ITGA3, ITGAV, KRT1, KRT9, MME, NPTN, PIKFYVE, PRNP, SHC3, SLC1A5, SLC3A2, TACSTD2
